Source: Rummagene, which extracts columns of genes from supplementary tables. Genes are given as human symbols even where the study used another organism, and not in the table's order.

Genes (113): ACVR2A, ADIPOQ, AKAP6, ANGPTL4, ATG5, ATM, AURKAIP1, BMP6, BOD1, C3, C5AR1, CARTPT, CASR, CCNA1, CD1D, CD80, CD81, CDK11A, CEND1, CNOT4, CNTN2, CUEDC2, CX3CL1, CYB5R1, DLL4, DNAJC27, DUSP22, DYSF, ELP3, FGF18, GAB2, GFM1, INA, ISLR2, KAT6A, KL, KRTAP4-11, LGI1, MARK1, MNDA, NDUFV3, NF1, NFATC1, NFKBID, NOTCH1, NOVA1, NR2F2, OVOL3, P2RX1, P2RY1, PAFAH1B1, PAK2, PANK2, PCBD1, PCID2, PDE11A, PDGFB, PDGFRB, PFKL, PIK3C2A, PIK3R1, PIPOX, PKN2, PLEK, PLEKHG2, PLK1, PSMA5, PTGS2, RAB4B, RAD51, RAE1, RAP1GDS1, RNF20, RNF6, RPL36A, RUBCN, S100P, SERPINA1, SERPING1, SETDB2, SF3A2, SFRP1, SH3PXD2A, SHANK1, SKP1, SLC25A12, SLC6A15, SLIT2, TAAR5, TADA2A, TBL1XR1, TBXA2R, TERT, TESK1, TGFB2, THOC6, TIE1, TIPIN, TLR2, TNFRSF10A, TNFSF4, TRIB3, TRPC5, TXN, UBE2V2, USP47, USP9X, WDPCP, XDH, YWHAH, ZCCHC3, ZMIZ1, ZNF622
Column: bt-30-1-98-supple2.xlsx-GO_BP-Unnamed_948

Genes (114): ACOD1, ADAM22, ADIPOQ, ANO10, APPL2, ATG5, ATP6V1A, ATP6V1E1, AVP, BAD, BMP6, C2CD5, C6, CAB39, CACNA1A, CCL3L3, CCNB2, CCR2, CD320, CD81, CFB, CINP, COX5A, CPNE6, DRG1, ENDOU, EPPK1, FCN3, FGF17, FIS1, FNIP1, FOXP2, FOXP3, G0S2, GMPR2, HIRA, HNF1A, IL26, ING4, JADE1, KLHL22, LAMTOR1, LARGE1, LRRN1, MAP3K6, MAP3K7, MAPKAPK5, MED25, MEMO1, MEPCE, MNT, NCOR1, NF2, NFATC2, NIF3L1, NOTCH1, NOVA2, NPFF, NRP1, P2RX7, P2RY2, PAK3, PARP14, PAXBP1, PDPK1, PICALM, PIK3C3, PIK3R2, PINK1, PINX1, PLPP7, PNP, PRKD1, PSMA6, PSMB7, PTHLH, PTPN6, PVRIG, RAB24, RAD51C, RAN, RASA1, RASSF2, RDH11, RERE, RIPOR1, RIPPLY1, ROCK2, RPLP0, RSAD2, SEMA6D, SERPINF2, SFRP2, SLC16A1, STIL, STK40, SUMO1, SYNGR3, TBX2, TFDP1, TFDP2, TGFB1, TGFB3, THADA, TLR3, TNF, TRAF6, TRPC6, TTBK1, UBE2B, UNC119, VPS37B, ZDHHC3, ZIC3
Column: bt-30-1-98-supple2.xlsx-GO_BP-Unnamed_949

Genes (115): ABCB4, ABCG5, AFAP1L2, ANO1, ARHGEF2, ARL6, ARPC5L, ATG13, ATOH1, ATP2A1, ATP7B, BMP7, C2CD2L, C3AR1, CABP1, CACNA1B, CCAR2, CCNB1, CCNE2, CD320, CD36, CD3E, CD86, CGB7, CTNNBL1, CTR9, DEFB103A, DEGS1, DHX58, DSN1, FGF16, FZD1, GALP, GOLT1B, GPRC5B, GRHPR, H2AB2, HDAC4, KCNQ4, LEF1, LIN28A, LRRC8D, MAIP1, MAP1S, MINK1, MPO, MYOCD, NCOA1, NDRG3, NEURL1, NFIA, NFKB1, NIT2, NOLC1, NOTCH2, NPC1, NR1H2, P2RY11, P2RY4, PARP10, PCM1, PDE7A, PDGFRB, PID1, PIK3CA, PIK3CD, PLA2G1B, PLAC8, PLK1, PMAIP1, PPARA, PRKCQ, PRKN, PSMA7, PTAFR, PTN, RAD51B, RANGAP1, RASA2, RECQL5, REEP2, RMND1, ROBO1, RPLP1, SCGB3A1, SCRT1, SEMA7A, SERPINB3, SH2D4A, SIPA1, SKP2, SLC22A4, SLC26A4, SLC35B3, SLC45A2, SYNGAP1, TAL1, TBX5, TFDP2, TGFB1, TGFB1I1, THRA, TLR4, TNFAIP3, TNFRSF1A, TNFRSF4, TNFSF4, TRAF4, TRERF1, TRIM46, TRPM2, TWIST1, UBE2D1, UCP1, VEZF1
Column: bt-30-1-98-supple2.xlsx-GO_BP-Unnamed_950

Genes (111): ABCG8, ACOD1, ACTG1, ADIPOQ, ADIPOR1, ATG13, ATP2A1, ATP6V1B1, AZGP1, BANK1, BCAR3, BFAR, BIRC6, BMPR1A, CAB39, CACNA1C, CACNA1H, CBL, CCR2, CD36, CHMP3, CHP2, CLRN1, CTDP1, CYP39A1, CYP7B1, DAZAP2, DDX21, DEFB107B, DENR, DGKI, EPB41L5, FAM3B, FBH1, FOXJ2, FTMT, FZD4, GORAB, H2AB1, IL38, IQGAP1, KCTD17, KMO, LINGO1, LUZP1, MAGI2, MATN2, MKKS, MPZ, MTERF3, MYO15A, NEK2, NFATC3, NGF, NOG, NOTCH3, NOX4, NPPA, NR4A3, P2RY6, PAX5, PDCD2, PDE8A, PDZK1, PIH1D1, PIK3CG, PLA2G5, PLVAP, PLXNA4, PML, PPARD, PPP2CA, PRKAG3, PRKCZ, PSMB1, PSMB10, PTEN, PTPN11, RAD51D, RAP1A, RAPGEF2, RASGRF1, ROBO2, RPLP2, SERPINB4, SH3TC2, SLC24A1, SLC25A27, SMTN, SNAI2, SOCS2, SOCS5, STN1, SYAP1, TBX1, TBXA2R, TGFA, TGFB2, THRB, TMEM38B, TNFSF4, TNIP2, TOP1, TPR, TSC1, TXNDC12, UBA6, UBE2E1, UBE2Z, UCP2, ZBTB7A
Column: bt-30-1-98-supple2.xlsx-GO_BP-Unnamed_951

Genes (112): AACS, ANKRD53, APIP, ATP6AP1, BAG6, BECN1, BIN3, BMPR2, C3, CACNA1D, CACNA2D2, CAV1, CCND1, CD3E, CD6, CD74, CDC40, CDK1, CDK5RAP1, CEACAM1, CFLAR, CHAF1B, CRIPTO, CYP7B1, DDR1, DEFB104B, DNAJB11, DYNC2H1, FADS2, FBXO31, FHOD3, FZR1, GPAM, HERC2, HNF1B, HOMER2, IL17D, KDM3A, KLF10, LEF1, LRAT, MASTL, MAZ, METTL3, MFRP, MRE11, NALF1, NEFL, NEUROD1, NFATC4, NKX3-1, NLRP12, NOG, NOTCH4, NPPB, NR1H2, NRP2, NTN1, PAEP, PAK1, PAX6, PCIF1, PDE1A, PDE1B, PHEX, PIK3R1, PLAA, PLAC8, PPARG, PPP2R1A, PPP2R3C, PPP2R5B, PSMC2, PSRC1, PTK2, PTPN12, RAN, RAP1B, RNF144A, ROCK1, RPS2, SBDS, SEC16A, SEC61A2, SFRP5, SFTPA2, SLC35H1, SLC4A7, SLC6A3, STX8, SUMO1, SYT17, TCF7L2, TEX101, TGFB1, TGFB3, TGFBI, TLR9, TMSB4X, TNFRSF4, TP53, TSC2, TTYH1, UBASH3B, UBE2E2, USP47, UVRAG, WRNIP1, YARS1, YBEY, ZNF830, ZNRF3
Column: bt-30-1-98-supple2.xlsx-GO_BP-Unnamed_952

Genes (108): ACKR4, ACVR2B, AKAP5, ARID5B, ASAH2B, ASNS, ATP2A2, ATP6V1B2, ATP8A2, BANK1, C4A, C5, CACNA1E, CASP3, CCL3, CCN3, CCN6, CD27, CD79A, CD99L2, CELF4, CLTCL1, CYP4F12, CYP7B1, DCAF6, DCLK1, DHRS3, DYNLT1, FGF19, GSAP, HDDC2, HECA, HOMER1, IL20, IRAK4, MAP3K13, MBD3L2B, MBTPS2, MCOLN3, MINK1, MKNK1, NDUFA13, NEUROD2, NFE2, NKX2-1, NME2, NRDE2, NRP1, OPA3, PAIP2, PAX7, PAX8, PDCD1, PDE1A, PEA15, PIF1, PIK3R2, PML, PPEF2, PRDX2, PRKG1, PRKRA, PSMB2, PSMC3, PTPRC, RANBP1, RAPGEF6, RARA, RCVRN, RNF220, RNF40, ROCK2, ROM1, RPS3, RPS6KA5, RSPH1, SELE, SEMA7A, SHTN1, SLC15A5, SLC25A27, SLC25A36, SLC4A8, SLFN11, SLK, SNAI2, SNU13, SRGAP2C, SRSF6, TGFB3, TGFBR1, TGFBR2, TNF, TNFRSF4, TPR, UBASH3A, UBR5, UCHL1, ULBP3, USF1, UVRAG, VASP, WDR48, YBX3, ZC3H14, ZDHHC14, ZEB2, ZNRF1
Column: bt-30-1-98-supple2.xlsx-GO_BP-Unnamed_953

Genes (113): ADAMTS1, ADIPOR1, ADTRP, AKAP6, APPL2, ATP6V0C, ATP6V1D, ATP7A, ATRAID, BCL2, BTG1, C4B, CAB39, CAND1, CAPG, CCL19, CCN5, CD101, CD38, CD81, CENPT, CHST15, CPNE5, CYCS, DCAF1, DDX21, DEFB106B, DET1, DLG5, EPM2AIP1, FBXL20, FEZF2, FZD5, GDF15, GHRL, GOLGA6C, GSTO1, INPP5K, IPO4, ITSN2, JAM3, KEAP1, KHSRP, KLF4, MCC, MFHAS1, MRPS16, MTMR9, MUL1, NEK9, NEUROG1, NFE2L1, NKD1, NME2, NPPC, NPR1, NQO2, NR1H4, OASL, PAPOLB, PARD6A, PDGFRL, PHACTR4, PIN1, PKD1, PLCG1, PNP, PPP3CA, PRR5L, PTPRE, RARB, RASA1, RCC2, REEP2, REEP6, RHOT1, RIPK1, RORA, RPH3AL, RPS3A, RRN3, SCGB1A1, SEMG1, SERPINE1, SLC30A1, SLC9A1, SLITRK6, SOCS2, SOCS6, SOX17, SPG11, SPIRE1, TEC, TENM2, TGFBR1, TGFBR2, TGFBR3, TLR2, TMBIM6, TNFAIP3, TNFRSF12A, TRPC5, TTN, TWIST1, TXK, TXN, UMODL1, VCAM1, VCP, VPS35L, WEE1, ZFAT, ZNF580
Column: bt-30-1-98-supple2.xlsx-GO_BP-Unnamed_954

Genes (110): ACTR3C, ACVRL1, ADAM15, ADGRB3, ATP5MC3, ATP6V1C1, BAG3, BECN1, C5AR1, C7, CACNA1F, CCN4, CD38, CD4, CDH1, CDK5R1, CDON, CHMP7, COPS2, CTC1, CXCL6, DEFB105B, DIXDC1, DSCAML1, EAPP, EIF4EBP3, EXOSC5, FERMT3, HAVCR2, IFT57, IRAK4, LEF1, LHX3, LZTS2, MAPK1, MAPKAPK2, MRPS18C, NFATC1, NFE2L2, NLRX1, NODAL, NOG, NOP2, NPPC, NPR1, NPR3, NUP54, NUP58, OTUD4, PAK1, PAK2, PDC, PDCD2, PDE2A, PDE6B, PDGFA, PDZK1, PITX3, PLA2G10, PLCG2, PLCZ1, PPP3CA, PPP3CB, PRAMEF11, PRAMEF14, PSMB3, PTN, PTPRJ, RARG, RASSF2, RB1, RBM26, REST, ROCK2, RORB, RPS4X, SAMD4B, SART3, SCG2, SFTPD, SHISA7, SLC38A2, SLC38A7, SMARCC1, SMARCD3, SMCP, SMO, SNX9, STXBP5L, TECR, TEK, TELO2, TF, TGFBR3, TH, TLR3, TLR9, TNFRSF1A, TREM2, TRPC6, TSPO, TWSG1, UBXN8, UIMC1, USP45, VCP, VEGFA, VPS37B, WNT5A, ZRSR2
Column: bt-30-1-98-supple2.xlsx-GO_BP-Unnamed_955

Genes (110): ADAM9, AKAP4, AKIRIN2, AMIGO1, ARHGEF2, ASIC3, ASIC5, ATP6V1G1, AVP, BLOC1S4, BRD3, CALY, CAPZA1, CAV1, CD207, CD36, CD38, CD40, CDC6, CIP2A, CSAD, DDRGK1, DNAJB14, DUS3L, EAF2, EIF3A, ENC1, ERRFI1, FBH1, FOXP3, GORASP1, HDAC3, HDAC9, HYAL2, KALRN, KCNE2, KREMEN1, LEPROT, MAPK3, MDK, MEGF11, MTDH, NFATC2, NFIB, NOS1, NPR2, NPY2R, NUBPL, NUMBL, PAK3, PDCL3, PDGFRB, PERP, PIK3C2A, PKD2, PLCE1, PLD2, PLEKHO1, POLB, POMC, PPP3CB, PRAMEF6, PSMB4, PSMD1, PTGES, PTPRO, RARRES2, RB1CC1, RBBP4, RET, RP1, RPS4Y1, RTEL1, SHISA9, SLC30A2, SLC9A1, SMPD1, SNAI1, SOX14, SPTBN4, ST8SIA3, STEAP3, STK26, STX18, SYAP1, TAOK2, TBC1D17, TERT, TFAP2B, TGFA, TH, THBD, TIFA, TLR4, TMOD1, TNFRSF1B, TRIP12, TRPV2, TSC1, TSG101, TULP3, TYRO3, UBA52, UBE2J1, VDR, VIL1, VTCN1, WNT10B, XCL1, ZBTB7A
Column: bt-30-1-98-supple2.xlsx-GO_BP-Unnamed_956

Genes (112): ACOD1, ACVR1, ADGRV1, AIG1, ALKBH1, APLN, ASPN, ATP2A3, B4GALT5, BAG6, BCAR1, BCL2L15, BPIFB1, BRINP2, C6, CAV3, CD80, CDC20, CDK1, CER1, CHD9, CKLF, CTDSPL2, CUL3, DNAJC10, DNER, DUOX2, EIF3B, EZR, FANCM, GDF15, H3-4, IKBKG, IMPACT, KIF20B, LIN7C, MAP3K20, MAP4K3, MAPK6, MDM2, NFIA, NFIC, NOTCH1, NPEPPS, NPHS1, NR1D1, NR2E1, NRCAM, NSG2, OLFM2, PAM, PDE1A, PDE4A, PDGFB, PHF20, PIK3C3, PKLR, PKN1, PLN, PLSCR1, PPP1R7, PREX2, PRKN, PSMB5, PSMD2, PSME3IP1, PTK2, PTPRR, RB1, RBBP7, RFC1, RGP1, RIPK2, RPE65, RPS27L, RPS5, SDCBP, SEMG2, SETD1A, SHH, SLC16A1, SLC30A3, SLC47A1, SMPD1, SMPD2, SNX3, SOD1, STK24, SUMO1, TFAP2A, TFR2, TGFB1, THAP1, THBS1, TMEM8B, TMSB4X, TOLLIP, TP53, TP53I3, TREM2, TREML2, TSC2, TTK, UBB, UBXN1, VAPA, VLDLR, VTN, WNT9A, XAB2, ZFAND1, ZW10
Column: bt-30-1-98-supple2.xlsx-GO_BP-Unnamed_957

Genes (114): ADGRB1, AKIRIN2, ANGPT4, ARHGEF7, ATP6AP1, ATP6V1E1, ATP6V1G1, ATP8B1, BEX1, BTNL8, BUB3, CACNA2D4, CCNL1, CD14, CD40, CD40LG, CD79B, CD86, CD9, CDK12, CER1, CSRP3, CUL1, DLG5, DTNBP1, EIF3C, FADD, FAM111A, FOXRED2, GP6, GRTP1, H2BC12, H4C9, H6PD, HAMP, HIKESHI, HRH4, IER3, IRX3, KCTD5, KIF14, KLF7, KRT20, LRIG2, MAPK7, MCOLN3, MECP2, METTL14, MIEN1, NAA50, NFATC3, NFIL3, NOTCH2, NOX4, NPM1, NR1D1, NTF3, NTRK1, PDCL, PDE4A, PDE6A, PDGFRA, PFKFB1, PHACTR4, PKM, PML, PPP1R15B, PPT1, PRAMEF7, PRKN, PSMB6, PSMD3, PTPRS, RASD1, RBBP8, RBM15, RBM23, RFC2, RPL24, RPS6, SLC11A2, SLC30A4, SLIT2, SMPD2, SNAI1, SNX16, SOS1, SYNJ2BP, SYT8, TERF2IP, TFRC, TGFB1, TGFB2, THBS2, TMEM59, TNF, TPR, TSG101, TSPO, TTN, TWIST1, TYROBP, UBC, UCN, URI1, VIM, VPS13C, VRK3, VTN, WARS1, XPC, YARS2, ZBTB7B, ZEB2
Column: bt-30-1-98-supple2.xlsx-GO_BP-Unnamed_958

Genes (113): ABI3, ANKRD27, APIP, ATAD5, ATP5ME, AURKB, BAG4, BAX, BCAR1, C5, C8A, CACNA1S, CAPZA2, CCR2, CD47, CDC25A, CLOCK, COPS3, DNAJC10, DUSP22, EIF3D, FBXL18, FBXW5, FERRY3, FIZ1, FOXN1, GBF1, GPATCH3, GPR37L1, GPRC5B, GTSE1, HDAC8, HSP90B1, IL20RB, IL23A, IRX1, ISL2, KCNK4, KMT2B, LHX2, LRRC61, MAP2K1, MAP3K20, MEF2C, MFHAS1, MICALL2, MRPL2, NFATC4, NFIX, NHERF1, NLGN4X, NOX3, NPHS1, NR1D1, NRDC, NSF, NTF4, NTN1, NTRK2, PDE4B, PDE6C, PFKFB2, PIK3CA, PIWIL2, PLA2G1B, PMM1, PPIAL4F, PPP3R1, PRAMEF25, PRDX6, PRMT6, PSMD6, PTPRC, RARS2, RBL1, RECK, RFC3, RGS9, RNF43, RNF8, RPS7, RUNX1, RXFP1, RYK, SGPL1, SHISA5, SNCA, SOX4, SRCIN1, STRADB, SUMO2, TET1, TGFB1, TGFB2, TGFB3, THBS4, THRA, TMEM144, TMX3, TNFRSF1A, TOP2A, TRAT1, TRPV1, UBE2B, UCP1, VAMP3, VNN1, VSIR, WARS1, WDR19, WFS1, WNT16, XPO1
Column: bt-30-1-98-supple2.xlsx-GO_BP-Unnamed_959

Genes (115): ADAM15, ADGRG1, AJUBA, ANKIB1, ANXA8L1, AREL1, ATP2B1, ATP5PF, ATP6V0B, BAG3, BDNF, BNIP3, BSND, CACTIN, CALB1, CBX4, CD34, CD40, CDC25B, CDON, CEND1, CITED1, CLEC6A, CPNE3, CPNE6, DNAH7, EIF3F, ELMO2, EPC1, ETAA1, HDAC4, HES6, IFT20, IL18RAP, LARS1, LAX1, LEFTY2, LGR4, MAP3K3, MAPKAPK2, MLXIPL, MPIG6B, MRPL4, NFE2, NFKB1, NHERF1, NIBAN2, NOLC1, NPM1, NTRK1, NTRK3, NUMA1, OTOF, PARD6B, PCDH19, PDE3A, PDE6D, PDGFRB, PDIA4, PDYN, PFN1, PICALM, PIM1, PJA2, PMM2, PPP2CA, PRDX1, PRDX6, PRKAG2, PRKD1, PSMB7, PTPRD, RBL2, RDX, RFC4, RHOF, RIF1, RNF14, RPS8, SET, SLC29A3, SNCA, SOAT1, SOX9, SPHK1, SPTBN4, STC2, TBC1D7, TCL1B, TEAD2, TGFBR1, TGM2, THY1, TLR2, TLR9, TNIP3, TOP2A, TP53, TRAF1, TRAT1, TRPC7, TTC21B, TUBA8, TWIST1, TXNRD1, UBA52, UBE2D1, UCP2, ULK1, UTP3, VSNL1, WAS, WNT9A, XRCC3, ZC3H12A
Column: bt-30-1-98-supple2.xlsx-GO_BP-Unnamed_960

Genes (112): ADAM9, ADIPOQ, AKAP6, APIP, ASH1L, ATP2B2, ATP5PO, ATP6V1A, AXIN1, B4GALT6, BAK1, BAX, BCL11A, CACNA2D1, CALM1, CARTPT, CCND1, CD74, CDK14, COL18A1, DCDC2, DDIT4, DDX24, DNAJC17, DNAJC27, EDC3, EIF3G, EPS15L1, FOXH1, FOXP3, FSCN1, GGH, GHRL, IP6K2, KDM2B, KLF13, MACROH2A1, MEOX2, MRNIP, MSH2, MUC16, MYOCD, NCOR1, NFE2L1, NFKB2, NME8, NOX5, NPR1, NTRK2, NUP98, OXSR1, PDIA4, PFN2, PGLYRP4, PIK3CG, PIK3R3, POM121, POR, POU2F2, PPHLN1, PPT1, PRNP, PTK7, PTTG1, PYGO2, REG1A, RFC5, RIF1, ROR2, RP1L1, RPS9, RUNX1T1, S100A6, SEC14L1, SEMA4C, SEMA7A, SERPINE1, SETMAR, SHANK1, SIX3, SLC39A9, SLITRK6, SMYD2, SNX1, SOCS5, SOD1, SOX10, SOX6, SQSTM1, TGFBR1, TGFBR2, TH, TIE1, TIFA, TLR3, TOX, TP53, TP53BP2, TRAF2, TREM2, TRIM5, TWIST1, TXK, TYROBP, UBB, UBE2D3, UCP3, WDR82, WIPF1, WNT1, YWHAE, ZDHHC11
Column: bt-30-1-98-supple2.xlsx-GO_BP-Unnamed_961

Genes (111): ABCB1, ADTRP, ATP2B3, B4GALT5, CABP2, CACNB1, CD177, CD36, CD81, CDC25C, CDC45, CDK13, CFLAR, CHMP4C, COA5, DCUN1D2, DDR2, DNAJC1, EIF3H, ENPP3, EXOC6, FGF19, GPRASP3, HS6ST1, IGSF9, IKBKG, INPP5K, ITGB1BP1, LCMT1, LPIN2, MESP1, MET, MFN2, MICAL2, MRPS7, MSX1, MYO1G, MYOZ1, NCOR2, NCR2, NECAB2, NEUROD4, NFE2L2, NFKBIA, NPR2, NR1D1, NR4A3, NTRK3, OPN1LW, OPN4, PABPC1L, PAK1, PDE4D, PGGT1B, PIK3R1, PLAA, PLCG1, PLXNA3, PRR5L, PSMB8, PSPN, PTPN11, RAB14, RAB4B, RASIP1, RASSF2, RELA, RESF1, REXO4, RFPL1, RPS10, RSPO3, S100A9, SHANK1, SIRPG, SKI, SLC35C1, SLC35H1, SOD1, SORL1, SOX11, SPSB1, SYT3, TCTN1, TESMIN, TGFBR2, THBS1, TLR3, TLR4, TLR7, TNFRSF12A, TNFRSF14, TOLLIP, TP53BP1, TP73, TRAF3, TREM1, TSPO, TSPYL5, TXN, TYMS, UBC, UBE2I, UBP1, UTRN, VPS28, WASF1, WNT1, WNT2, YWHAG, ZPR1
Column: bt-30-1-98-supple2.xlsx-GO_BP-Unnamed_962

Genes (110): ABCB1, ABCB4, ABCG1, ACTG1, ACTN4, ACVRL1, ADIPOR2, ANGPT4, ARHGEF39, ATP6V1G2, BBS2, BBS7, BCL2, BMP2, BNIP3L, BPY2, C8B, CACNB2, CAPZB, CCNB1IP1, CCND3, CCNJ, CD68, CDK5R1, CLOCK, DERL2, DGKZ, EIF3I, EQTN, FIS1, FOXL2, GMIP, GNG13, GPR37L1, HDAC4, HERC5, HOMER2, IL20, INTS12, IP6K2, ITGA8, KLF4, KMT2E, LRRC7, MELK, MGAT3, MSX2, MTFR1, MVP, NAT10, NCR1, NFIB, NFYA, NLE1, NPY5R, NR2E1, NTSR1, NUP85, PARD3, PDPK1, PEX5L, PIAS1, PIK3CA, PIK3R2, PLCH2, PPP1R9A, PSMD7, RAB24, RBX1, REN, RGMA, RGS1, RIPK2, RNF34, ROR2, RPS11, S100B, SCARB2, SELL, SFRP1, SIAE, SKIC8, SLC22A15, SLIT2, SMPD3, SNX6, SON, SP1, STK24, SUMO1, TAX1BP1, THBS1, THBS2, THRAP3, THY1, TMEM161A, TP63, TP73, TPM1, TRAF6, TRIM72, TYK2, TYROBP, UGT8, VDAC1, WNT3, YBX2, ZC3H12A, ZFP36, ZNF16
Column: bt-30-1-98-supple2.xlsx-GO_BP-Unnamed_963

Genes (108): ADGRG1, AIM2, ALPK1, ATOH8, ATP2B4, ATP6V0A1, BIN2, CABP1, CACNB3, CALR, CAMK1, CATSPERG, CD40, CDC14B, CDK1, CDY1, CLDN5, COL27A1, CPSF2, DDR2, DOCK10, EIF3J, FADD, FAM13B, FANCI, FIS1, GDF15, GHRL, GOLT1B, HERPUD1, IL22, KDM4A, KDM6A, KRIT1, LCMT1, LGMN, LHX2, LLPH, LOC102724197, LPIN2, MED21, MGAT5, MT1X, MUS81, NDNF, NFIC, NFYB, NLGN2, NR1I2, NR2C2, NRAS, NTN1, NUMA1, NUP153, OAT, OVOL2, PARP14, PCGF2, PENK, PHB1, PIK3C3, PIK3CB, PITX3, PLCE1, PPARD, PPM1A, PRKDC, PSMB9, PSPC1, RAB6B, RAPGEF2, RDX, REST, RGS2, RNF216, RPS12, RTP4, RUNX3, SALL1, SASH3, SEPSECS, SFRP2, SLAMF1, SLURP1, SORL1, SOX9, SPINT1, SQLE, SRGN, SYNDIG1, TESPA1, THBS4, TIAM1, TLR5, TMEM63B, TNFSF15, TNKS2, TPR, TRIAP1, TRIP13, TYRO3, UBE2B, UBE2D1, UBP1, VARS2, VDR, WASL, WNT5A
Column: bt-30-1-98-supple2.xlsx-GO_BP-Unnamed_964

Genes (110): ABHD17B, ACVR1B, AGAP9, AJUBA, AKAP6, ARMCX3, ATP6V1B1, BBS4, BCL10, BCL2L1, CACNB4, CAMK2A, CAV1, CCT3, CD14, CD36, CDK1, CHD7, CHRD, CHRNA9, CPVL, DACT1, DST, EIF4G3, FAT4, FBXO11, FOXP2, GAB2, GTPBP2, H2BC13, HAND1, HAUS8, HDAC9, KIF20B, KITLG, KMT2D, LIMA1, LY86, MACROH2A1, MT3, MVB12B, NAT10, NFIX, NFYC, NKRF, NRTN, NUMA1, OPA1, PAK2, PCM1, PDE1B, PDE4B, PDE8A, PER2, PF4, PHF10, PIDD1, PIK3CG, PIM1, PKD2, PLN, PPEF2, PPIAL4E, PSMB10, RAF1, RASAL1, RBX1, RELN, RGS3, RIOK3, RNF125, RNF216, RPS13, RTN4R, SAFB2, SCGB1A1, SCN1B, SEMA6A, SERPINF1, SHANK3, SLC44A2, SOX9, SPRR1A, SRC, THOC2, THPO, THRB, TM9SF4, TMBIM1, TNF, TNFAIP2, TNNI3, TRAF6, TRIM5, TWIST1, UBE2D2, UBE2G2, ULBP2, UPF1, USP7, VASP, VIP, VRK3, WLS, WNT6, WNT7A, ZBTB17, ZBTB24, ZBTB7B, ZP4
Column: bt-30-1-98-supple2.xlsx-GO_BP-Unnamed_965

Genes (107): ACTB, ACTL6A, ADAMTSL4, AIMP2, AMOTL2, ARHGAP9, ATP6V0E1, ATP8A2, BAG3, BCHE, BCL2L1, BECN1, BEST1, BTBD2, CACNG1, CBFB, CCND2, CD36, CD40LG, CD81, CDC6, CDH1, CNOT8, CX3CL1, FAM20A, FBXW7, FRMD5, GAB2, GAL, GDF3, GET4, GPR55, GUCA1C, H2BC15, HDAC9, HEPH, HSPA13, IFT56, ISYNA1, KCNAB1, KDM7A, KLK6, LMO4, MAPK1, MBD3, MED1, MIF, MTNR1B, MYLK2, NCK2, NFKB1, NGF, NOD2, NR1H2, NTF3, NTN1, NUP214, OPRD1, OVOL3, PAK3, PARL, PCDH10, PDE6B, PELI1, PHB1, PIN1, PKLR, POLR2D, PSMC1, PTBP1, PTPA, PTPRN, PUS7, RAC1, RGN, RGS4, RND2, RNF112, RPS14, SDHAF2, SLC25A3, SPAG1, SPHK1, SPRR1B, SRD5A1, TAOK3, TBC1D7, THY1, TIAM1, TNFAIP3, TNFRSF11A, TNFRSF1A, TNFSF4, TPT1, TRIM72, TRPM2, UBE2D3, UBE2G2, UBE2Q1, UCHL1, ULBP1, VAV2, WNK1, WNT10B, WNT7B, ZC3HC1, ZDHHC9
Column: bt-30-1-98-supple2.xlsx-GO_BP-Unnamed_966

Genes (110): ACKR3, ADIPOR1, AICDA, ARL14, ATP4A, ATP6AP1, ATP6V1B2, AURKA, BANF1, BARX2, BMP4, BRSK1, C2CD2L, C8G, CARTPT, CCDC88A, CCR2, CD276, CDC20, CXCL9, DGAT1, DNAJC27, DOCK7, DUSP26, DYNC2LI1, E2F8, EDEM3, EPM2AIP1, FARP2, GDAP1, GDF15, H2BC14, HDAC4, HSD17B7, HSP90B1, IFIH1, IMPACT, KALRN, KCNE2, KIF20B, MAPK3, MRPS2, MUC1, NDEL1, NFKB2, NGFR, NTRK1, NUP210L, OTC, PDE2A, PDE4D, PICK1, PIK3CA, PIK3R3, PITPNM1, PKD1, PKM, PPAT, PPM1B, PPP1R9A, PREX1, PSD, PSMD11, PTX3, RAC3, RAP1A, REG3A, RFC1, RGS10, RGS7, RIPOR2, ROPN1, RPS15, RUVBL1, S1PR2, SDC2, SETD7, SHLD2, SIDT2, SIX4, SLC26A4, SLC5A6, SLMAP, SOCS1, SPAG4, SPINK9, SPRR2A, SRD5A2, STX8, TAOK2, TIAM1, TIMP2, TNFRSF1A, TOMM20, TP53, TRPV1, TRPV6, TSC1, TWIST1, UBE2I, UCN, UFM1, UQCC1, USP53, VDR, VEGFA, WNT11, WNT3A, WNT8B, ZNF207
Column: bt-30-1-98-supple2.xlsx-GO_BP-Unnamed_967

Genes (111): ACVR1, AKR1D1, ARNT2, ATP4B, ATP6V0C, B4GALT3, BAX, BIRC7, BTG2, C3AR1, CARD9, CBFB, CCNA2, CD19, CD38, CD53, CDK5RAP3, CELSR1, CFLAR, CLK4, COL21A1, CUL4B, ELP1, EVL, F11R, FAM50A, FERMT1, FZD3, GFPT2, GHRL, HACD3, HAND2, HAO1, IFT25, IRAK4, JCAD, KNDC1, LGR4, LHX4, LRIG2, MAPK7, MITF, MX1, NDFIP1, NFKBIA, NHERF1, NHLH1, NKD1, NTRK2, OPA1, OTX2, PF4, PIAS4, PIK3CB, PKD2, PLA2G1B, PML, PPBP, PPM1F, PPP2R5A, PSEN1, PSMC2, PSMD6, PSMF1, RAG1, RAP1B, RC3H2, RFC2, RGS10, RGS18, RIPK1, RNF186, RNF4, RNF40, RPL26L1, RPS15A, SDC4, SH3GLB1, SLC25A20, SLC35E3, SLC35F6, SPAST, SPRR2B, STX5, SUMO1, SV2A, SYTL2, TCOF1, TENM3, THOC7, TIE1, TLR3, TLR7, TNFRSF1B, TNFRSF4, TOMM20, TP53BP1, TSC2, TXK, UBE2N, USP4, VEGFA, VEGFB, WEE2, WFS1, WNK4, WNT10B, WNT16, XPA, YEATS4, ZMIZ1
Column: bt-30-1-98-supple2.xlsx-GO_BP-Unnamed_968

Genes (111): ALMS1, ARAP3, ASCL1, ATP2C2, ATP5F1A, ATP7A, B3GALT4, BCL10, BRCA1, C1QBP, CAMK2B, CCNB1, CDK1, CFAP298, CNOT12, CRYZL1, CTSA, CXCL12, DCDC2, DOK4, EI24, EIF4E2, FATE1, GCC2, H4C15, HAP1, HMGA2, IFITM1, ISG15, KCNAB1, KDM4A, KIF3B, KLHL15, MAFB, MFN2, MYB, MYDGF, NEURL1, NFKBIB, NHLH2, NR1D1, NR1H2, NRP1, NTRK3, OMG, OPA1, OXA1L, PAK1IP1, PDE3A, PDE7A, PDGFRB, PGF, PIK3CG, PKHD1, PLA2G1B, PLA2G5, POU4F1, PPP1R14D, PPP2R5D, PRF1, PRKAA1, PSMC3, PSMD12, PTN, RAD1, RAG2, RASA1, RBM27, RFC3, RGS12, RNF40, RNF6, RPS16, SAR1B, SEMA4A, SERPINE2, SERPINF1, SGTB, SOCS1, SPRR2D, SPTA1, SRRM4, STYX, SUFU, TAOK2, TCAP, TERT, TLR4, TLR8, TNNC1, TPR, TRAT1, TRPC1, TSG101, TUBD1, TXK, UBA52, UBE2V1, UCN, VASH2, VCPKMT, VEGFC, VHL, WDR1, WNK3, WNT11, XRCC5, YWHAE, ZBP1, ZC3H12A, ZNF706
Column: bt-30-1-98-supple2.xlsx-GO_BP-Unnamed_969

Genes (110): AFDN, AHNAK, ASIC4, ATP6V0B, ATP6V1C1, ATP8A2, B2M, B3GALT2, BARX1, BCAR1, BMP5, C2CD5, C9, CAMSAP3, CAV1, CCS, CD28, CD40, CD58, CHMP6, CLEC4A, COL25A1, COLEC12, CPSF3, DACT1, DCAF11, DPF3, ENAH, EZR, FBXW7, FGFRL1, GOLGA7, H2BC9, HES6, HSP90B1, IFT74, INO80, KDM6A, KIF14, LIMA1, MMRN2, MORF4L2, MPZL1, MYBL2, NCAPG2, NECTIN2, NFKBIZ, NFYA, NKX2-2, NR1H4, OPA1, OPRL1, P2RX1, PARPBP, PCNT, PDE3B, PDE8A, PGGT1B, PIK3R1, PLA2G5, PLAGL1, PLCE1, POU4F2, PPIA, PRDM1, PRKAA2, PSMC4, RAB29, RAP1A, RAPGEF2, RASA2, RFC4, RGS16, ROBO2, ROR1, RPL23, RPS17, SLC39A10, SPACA1, SPINK8, SPRR2E, SPTAN1, SREBF1, SULT1A3, SYDE1, SYNGAP1, TAF9B, TBX4, TGFB1, TIMELESS, TLR3, TNF, TNFRSF11B, TNFSF18, TNKS, TNNI1, TRPC3, TSLP, TTK, TUBA1A, TYK2, UBB, VEGFA, VTN, WDR1, WNT9A, YWHAB, YWHAH, ZFAND6, ZNF830
Column: bt-30-1-98-supple2.xlsx-GO_BP-Unnamed_970

Genes (106): APOBEC3B, ARHGAP9, ATP6V1E1, AVPI1, B3GALT1, BBS2, BCL11A, BLOC1S5, CACNA1A, CDC25B, CDC42, CEP135, CEP290, CFHR5, CHD7, CLMP, DPYSL5, EIF3F, EPB41L5, EPM2AIP1, FBXL19, FOXO4, FZR1, GNG13, GTSE1, H2BC11, HIRA, HSD17B12, KL, KYNU, LAX1, MACROH2A2, MAP2K1, MAPKAPK5, MIEF1, MORF4L2, MYC, MYLK2, NEIL1, NFYB, NKX3-1, NR2E1, NUP133, OPRK1, OPRM1, P2RX3, PAF1, PARD6B, PCBP2, PDE4A, PDE9A, PEF1, PELO, PGR, PIH1D1, PLAUR, PLCB2, PLK1, PRKRA, PSMC5, PSMD13, RARA, RB1, RECQL5, RFC5, ROCK1, ROR2, RPS18, SCO2, SERPINE3, SHISA5, SKIC8, SLC12A6, SLC6A4, SLIRP, SNPH, SOCS2, SOCS3, SOCS5, SPRR2F, SPTB, SREBF2, SVOP, TAF1, TDRD3, THBS1, TMBIM4, TMEM38A, TNFRSF1A, TNNI3, TRH, TRPC4, TRPM4, TYMS, UBC, UFD1, VCP, VIL1, VLDLR, VPS28, VPS29, WARS1, WDR18, WNT9B, YWHAE, ZNF655
Column: bt-30-1-98-supple2.xlsx-GO_BP-Unnamed_971

Genes (108): A4GNT, ACOD1, ACVR1, ADM2, ANP32E, BAD, BATF3, CACNA1B, CAV3, CBL, CD44, CDC50A, CDC5L, CDK10, CFLAR, CHRNA6, CRBN, CTR9, CUL5, DDR2, DEDD, EDEM1, ERRFI1, EZR, FGF19, FOXP3, GDF3, GPAM, HEATR5B, HIP1R, IFT46, ISY1, KDM4A, KIRREL3, LARP6, LARS1, MAP2K2, MINDY2, MMP1, MMP25, MYD88, NABP2, NFYC, NHERF1, NKD1, NKX6-1, NUP214, OPRL1, ORM1, OVOL2, P2RX4, PABPC4, PAIP2, PARP14, PDGFA, PDPK1, PENK, PHB1, PID1, PIK3CG, PLCB2, PLCB3, PLCG2, PLRG1, PPID, PRKAG2, PRKRIP1, PSMC6, PTRH2, RARB, RECQL4, RFPL1, RIC8A, RORA, RPS19, SCO2, SEMA4C, SIGIRR, SLC30A10, SMAP2, SPRR2G, SPTBN1, SRGAP2C, STAR, SYBU, TAF9, TAOK3, THOC1, TIA1, TNF, TNN, TNNT2, TP53, TRPC3, TRPC5, TRPM8, TRPV1, TWIST1, UCN, UNC93B1, UNG, USP9X, VEGFA, WASL, WNT1, WT1, YWHAG, ZEB2
Column: bt-30-1-98-supple2.xlsx-GO_BP-Unnamed_972

Genes (105): ADIPOQ, ARNT2, ATP2B4, ATP6V1G2, ATP8B1, BBS4, BECN1, BMP7, BRCC3, C1QBP, CACNA1C, CAPN3, CCDC93, CD47, CDK16, CDK5R1, CDK5RAP2, CDT1, CHRNA9, CNOT6, CROCC, DNAJC27, DUS2, FGFBP1, GADD45B, GAL, GRHL2, H2BC17, IFT20, IMPACT, KIF20B, KLHL6, LACRT, LMO4, LRRC4C, MADCAM1, MADD, MAP2K3, MMP9, NAGPA, NGFR, NME2, NR1H2, NTNG2, ORM2, OTC, P2RX7, PA2G4, PDE4D, PDGFB, PHIP, PITPNA, PLCB4, PLCL1, PLEKHA1, PPARG, PPM1F, PRKACA, PRKAG3, PROK2, PSMD1, PSMF1, PTAFR, PTBP3, RAB23, RAPGEF2, RARRES2, RHEB, RORB, RPS20, RUNX2, SCLY, SEMA3G, SERPINB5, SIAH2, SMPD3, SPRR3, SPTBN2, STAM, STAT5B, STYXL1, SUCLG2, SYTL2, TAT, TBC1D4, TFPI2, TMEM109, TNFAIP3, TP73, TPGS1, TREM2, TRPA1, TRPC6, UBA52, UBR5, UBXN6, VAV1, VRK1, VTN, WFS1, WIPF3, WNT2, XBP1, YWHAH, ZNF335
Column: bt-30-1-98-supple2.xlsx-GO_BP-Unnamed_973

Genes (101): AARS2, ACKR4, ACVR2A, ANGPT4, ARHGAP28, ATF3, ATP6V0A1, ATP6V1B1, ATP6V1E2, BANK1, BET1L, CACNA1D, CAV1, CBLB, CCHCR1, CD27, CDC6, CELSR1, DMRT3, DMRTA2, DOCK7, FSD1, GDE1, GREB1L, GRPEL1, H2BC21, HSPA14, IRAK4, ISG15, ITLN1, KLHL12, LDB1, LHX9, MAP2K5, MICAL1, MMP12, NHLH1, NODAL, NSD2, OSM, OTUD4, OXCT1, P4HB, P4HTM, PAEP, PDK4, PICALM, PIDD1, PKD1, PLCG1, PLCL1, PML, POLR2A, PSMD2, PTPN2, RAB11FIP3, RAPGEF6, RASIP1, RB1, RIMS2, RING1, RORC, RPS21, SCYL2, SEC16A, SERPINE2, SHCBP1L, SKP2, SLC11A1, SLC25A23, SLC30A10, SLITRK2, SMAP1, SOCS3, SOCS5, SRC, SUCLG1, SULT1E1, SYT8, TBC1D23, TBL1X, TLR10, TLR7, TNF, TNFRSF1A, TNFSF11, TOR4A, TPD52L1, TPM1, TRIM15, TRPM2, UBB, UBE2B, USF1, USP5, VAV2, VRK2, WARS1, WNT3, XRCC5, YWHAZ
Column: bt-30-1-98-supple2.xlsx-GO_BP-Unnamed_974

Genes (105): ADAMTS1, ARNT2, AVPR2, AZIN1, BCL2, BCL6, BMP15, BMPR1A, BRCA1, C3, CACNA1E, CACNG7, CAMK2D, CAPZB, CAV2, CD74, CDC23, CLEC6A, CMTM6, CTSA, DDX39B, DNAJC27, DOK2, DRC2, ELOC, ELOVL4, ESRP2, FXR1, H3C1, HCN2, HDAC9, HIP1R, IKBKE, INTS2, KIF14, KRIT1, LIME1, MAP2K7, MED1, MMP14, MYPN, NAIP, NCOA4, NELFA, NEUROG2, NHERF4, NHLH2, NOS1, NR1H4, OTX2, OXT, PAFAH1B1, PAK1, PARP9, PCDHB16, PDGFRA, PDPK1, PDZK1, PELO, PGLYRP1, PIM1, PKD2, PLCG2, PLEK, PLN, POLR2B, PRKAA2, PRKCA, PRM3, PSMD3, PTGER4, RGMA, RIMS2, ROBO1, RPS23, RSL24D1, SEC24C, SERPINB6, SLAMF1, SLC25A14, SLC39A7, SOX6, SRF, SUCLA2, TBC1D15, TNFRSF12A, TNFRSF1B, TOMM7, TP63, TSC1, TTPA, UBC, UBE2D3, USF2, USP47, VCAM1, VPS35, VTN, WEE2, WNT1, WNT16, WNT5A, YES1, ZNF205, ZNF580
Column: bt-30-1-98-supple2.xlsx-GO_BP-Unnamed_975

Genes (106): ACP3, AICDA, ALKBH1, ANP32A, ATF4, AXL, BCL2A1, BPIFA1, BRCA2, C3AR1, C5AR1, CAAP1, CD200, CD28, CD58, CDH1, CLSTN3, DACT1, DCHS1, DNAJC7, DUSP16, FZD4, GEMIN4, GHRL, H3C4, HACD3, HERC5, HMGN5, IL23A, ITCH, LACRT, LMF1, LRP8, MAFB, MAGEL2, MBD3, MICAL2, MIS18A, MTMR2, NAT8, NKX2-2, NOS3, NOX5, NR1I3, NR4A3, OPRD1, OXR1, OXT, OXTR, PARP16, PARP6, PCSK4, PIAS4, PITX3, PKP2, PLEK, PLN, POLR2C, PPME1, PPP1R11, PPP1R9B, PRKAA1, PRKAR1B, PRL, PSMD4, PTPN6, PTTG1, PZP, RAB8B, RBM4, RIPOR2, RNF2, RP2, RPE65, RPS24, SCRT2, SEH1L, SEMA3F, SERPINE1, SERPINE2, SH2D2A, SLC2A3, SLC30A1, SLC39A4, SLIT1, SNX3, SRF, STRADB, SULT1A2, TNFSF11, TNR, TP53, TRAF2, UBE2G2, UBE2L3, ULK2, VDR, VEGFA, VPS4B, WEE1, WNT5A, WNT6, WNT9A, XPO5, YWHAG, ZDHHC2
Column: bt-30-1-98-supple2.xlsx-GO_BP-Unnamed_976

Genes (106): AAAS, ATP6AP1, BMPR2, BRAF, CACNA1F, CAV1, CCND1, CD80, CDH23, CEACAM6, CHD7, CTR9, DEPDC1, DOK5, DPF1, FZD5, FZD7, GGNBP2, GPR173, GPRC5A, H3C3, HAUS3, HDAC7, HM13, HYAL2, INPP5K, LAMTOR1, LAMTOR3, LRRC14, LRRC7, MACROH2A1, MAIP1, MAP3K14, MOSPD1, MPP1, NALF1, NKX3-1, NOTCH1, NR1H4, NSD2, NT5C3A, ODAM, OPRK1, OTUD4, OXTR, P2RX1, P2RY12, PAK1, PAK3, PDHA1, PER2, PHOX2B, PIGR, PIWIL1, PKD2, PLA2G1B, PLA2G6, PLK1, POLE3, PRKAG2, PRKAR2B, PTPN11, RAB13, RAB25, RADX, REEP2, RELA, RIPK1, RNF4, RPA2, RPS25, RPS6KB1, RTN4IP1, S1PR5, SEMA3E, SEMA5A, SGTB, SLC2A5, ST14, SULT1A1, TACO1, TAOK3, TCAF1, TDG, TIGAR, TNFRSF19, TOX, TP53I13, TPM1, TPR, TRAF6, TRIAP1, TRMT5, TSC1, TTN, UBE2N, VEGFA, VEGFB, WDR1, WNT10B, WNT7A, WWOX, XDH, ZC3H12A, ZFP36, ZRANB1
Column: bt-30-1-98-supple2.xlsx-GO_BP-Unnamed_977

Genes (103): ABCC1, ADAMTS12, ANGPTL1, ATP7A, AVP, BANK1, BCL2, BCR, BRCA2, C3, CALCR, CALY, CAMK1D, CASP3, CASP8, CAV3, CCR2, CD86, CD9, CEP41, CLEC1B, DCAF1, DNAH11, DNAJA3, FLVCR2, GFRA4, GPRC5D, H3C6, IFT140, IFT88, IL20, KIF18A, LRSAM1, LYAR, MAML1, METRN, NAA15, NBN, NKX6-1, NOTCH3, NR1D2, OPRM1, P2RX3, PAGR1, PCSK1, PDE8A, PDGFRB, PDHA2, PIP, PKHD1, PLA2G2A, PLSCR1, PLXNB1, POLR2D, PREX1, PRKCA, PRKCH, PSMD5, PUM1, RAB29, RAD21, RASAL3, REST, RINT1, RIPK2, RIPOR2, RNF111, RNF20, RPS26, RPS27A, SEMA7A, SERPINF1, SFTPA1, SIX4, SLAMF7, SLC23A1, SLC30A2, SNAI2, SNX9, SOCS1, ST3GAL5, STEAP4, SULT1A3, SYT7, TBC1D13, TDO2, TLR8, TRIM44, TRPC5, TSC2, TTPA, UBE2V1, UBR5, UCN, ULK4, VEGFC, WAS, WNT11, WNT5A, WNT8A, XRCC1, ZFP36L1, ZNF35
Column: bt-30-1-98-supple2.xlsx-GO_BP-Unnamed_978

Genes (100): ATG13, AVP, BCL2L1, BUB1B, C3AR1, C5, CA2, CDC123, CEP290, CHID1, CLDN1, CLEC1A, CLSTN3, CREB3L1, CRLF3, CROT, CSKMT, DNAJB12, DUOX1, EIF4A3, ENPP2, EZR, FERMT3, GNG2, GSTO1, H3C11, IGSF8, IST1, ITSN2, KIF20B, LARS1, LINGO1, MAGEC2, MCTP2, MED12, MIIP, NCK1, NCOA3, NME2, NOTCH4, OPN1MW2, OR2A4, OSM, P2RX4, P3H1, PABPN1, PAM, PDE5A, PDHB, PEX1, PGAM4, PGLYRP4, PIGP, PITPNA, PLA2G1B, PLA2G4A, PLPP3, PLXNB1, PMCH, PPP1R10, PRAM1, PRKAB2, PRKCI, PROP1, RAD23B, REG1A, RNF146, RPLP1, RPS27, RTN4, RXRA, SERPINH1, SETD6, SFTPA2, SH3RF1, SIPA1, SLC11A1, SLC25A22, SLC30A10, SLC30A3, SLX1B, STAT1, STK26, SULT2B1, SUMO1, TBKBP1, TESC, TRIM24, TRMT9B, TRPC6, TRPM4, UBR5, UVRAG, WNT1, WNT10B, WNT3A, WT1, YWHAB, ZNF692, ZP4
Column: bt-30-1-98-supple2.xlsx-GO_BP-Unnamed_979

Genes (104): ACP5, ACVR1B, ANO1, AURKA, BCL2L2, BMERB1, BMP2, C1RL, C5, C7, CADM3, CALR, CDA, CDC42, CDC73, CHAF1B, CNTNAP1, CUL7, CXXC5, DCAF5, DEPDC1B, DHX37, DNAL1, FBXL12, FUZ, GPAM, HIF1AN, IL33, ITLN1, KEAP1, KIF1A, LAMTOR1, LDLRAD4, LHX5, MAD2L1BP, MAP4K4, MATR3, MYOM1, NABP2, NCAPG2, NDUFS1, NIPAL2, NLRC5, NODAL, NPAS1, NUP107, OXTR, P2RX5, P2RX7, PAIP2, PAK3, PCGF2, PDE4D, PDK1, PDPK1, PEA15, PEX6, PLA2G10, PLA2G4A, PLA2G5, PLCB2, PMAIP1, PNOC, POLA1, POLR2E, PPP2CA, PRKACA, PRKD1, PRKN, PROX1, PSME3IP1, RAD51, RELA, RGN, RPA1, RPS2, RPS27A, RXRB, SCGB1A1, SGPL1, SHARPIN, SLC30A4, SLPI, SMURF1, STAT5B, SULT2A1, TGFB1, TM7SF3, TM9SF4, TRAK2, TRIM41, TRIP13, TRPC5, TRPV2, TTN, TULP1, UNC5C, VASP, VTN, WNT11, WNT16, WNT2, XPO1, YES1
Column: bt-30-1-98-supple2.xlsx-GO_BP-Unnamed_980

Genes (101): ADAM15, AP3B2, ARHGAP17, ARHGEF10, ASAP1, ATM, ATP6V0B, AURKC, C5AR1, CACNA1A, CACNA1S, CAPZA3, CD244, CDH1, CDK1, CEP97, CHRD, CORO1B, CSRNP3, EIF2B4, ENC1, ERRFI1, H3C8, HAND2, KDM5C, KIAA0586, LAX1, LHX3, MAP3K20, MARCO, MTMR4, NELFE, NEUROG3, NOS1, NPAS2, NR1H2, OBSCN, P2RX7, P2RY1, P2RY13, PCSK5, PDE4B, PDGFA, PDK2, PEX26, PEX7, PGLYRP1, PGPEP1, PHRF1, PIH1D1, PINK1, PLAG1, PML, POLD1, POLR2F, POLR3D, PPP1R9A, PPP2CB, PRKCB, PRKCQ, PSEN1, PSMD7, PTPRC, QSOX1, RAD51C, REST, RFX4, RPA2, RPS28, RPS3, RWDD1, RXRG, SEMA4A, SERTAD2, SHC3, SLIRP, SMO, SOCS2, STAT6, STX7, TGFB1I1, TLR7, TMC5, TMED9, TMEM259, TRIM14, TRIM41, TRPC6, TTK, TWIST1, UCP2, USP8, VDAC1, WAS, WNT2B, WNT5A, XRCC5, YEATS2, YWHAE, ZAP70, ZEB2
Column: bt-30-1-98-supple2.xlsx-GO_BP-Unnamed_981

Paper: PMC8724844 (part 125 of 138)
